Paper: PMC12428622
Source: Rummagene, which extracts columns of genes from supplementary tables. Genes are given as human symbols even where the study used another organism, and not in the table's order.

Column: ijms-26-08195.nxml-Table_2-Comparison_Number; ijms-26-08195.nxml-Table_3-Comparison
Genes (14): BBS9, C12orf57, C2, C3, C4A, C5, C6, C7, C9, NUCLEOLIN, PLAC8, POLR3H, SUPT20H, TBL1XR1

Column: ijms-26-08195.nxml-Table_4-Progressive_MS_vs_Non-MS
Genes (10): BBS9, C12orf57, C2, C3, C4A, C5, C6, C7, C9, PLAC8

Column: ijms-26-08195.nxml-Table_6-Corpus_Callosum
Genes (32): A2M, ACSL1, ADAM28, AKAP8L, AMPD3, BIN1, CLK1, COX4I1, DDX5, DENND5A, DNAJB2, EEF1D, EPB41L2, FTH1, HEXA, HNRNPH1, HNRNPH3, INTS6, LZTS2, NDUFV3, PHB2, QKI, RGS2, RPL10A, RPL28, RPS9, SPP1, TMEM59, TPM3, TPP1, YBX3, YWHAB

Column: ijms-26-08195.nxml-Table_9-CD8_CD4_T-Cells
Genes (78): ARGLU1, ARHGEF1, ARL6IP4, ARPC2, BIN2, C9orf78, CD37, CD96, CD99, CDK5RAP3, CENPT, CHURC1, CIRBP, COX5B, CPNE1, DDX5, DENND2D, EIF1, ELOB, EMP3, EXOSC8, GLIPR1, GMFG, GSTK1, GTF3A, GZMA, H3-3B, HLA-A, HLA-B, HNRNPA1, HNRNPC, HNRNPU, HSPB1, HSPE1, IL2RG, IL32, IL7R, ILF3, ISCU, LCK, LIMD2, MYL6, NACA, NDUFA11, NDUFA3, OAZ1, PABPC1, PFDN5, PPIA, PTPN6, RACK1, RBM39, RPL10, RPL10A, RPL13A, RPL28, RPL3, RPL31, RPL4, RPL41, RPLP1, RPS11, RPS12, RPS15, RPS2, RPS20, RPS28, RPS3, RPS9, SKAP1, SNRPN, SPSB3, SRRM1, SYF2, TPM3, TPT1, UQCRB, VPS29
